Paper: PMC8394137
Source: Rummagene, which extracts columns of genes from supplementary tables. Genes are given as human symbols even where the study used another organism, and not in the table's order.

Column: cells-10-02003.nxml--Protein_Name
Caption: to subtract non-specific contaminating proteins. ITM2A immunoprecipitates contained a number of proteins listed in **Table 4**  ITM2A-interacting proteins identified by mass spectroscopyABCF2ACTG1ADARALBATAD3AATP2A2ATP5C1ATXN2LBAG2C1orf57CANXCDK1CDKN2ACISD2CSE1LDARSDNAJA1DNAJA2EEF1GEIF4A1ERLIN2FAF2FLGFLNAFLNCG3BP2GANABGP96HNRNPRHSD17B12HSPA1BHSPA5LMAN1MARSNPM1NSUN2NUFIP2NUP93PAI-1PGAM5PHBPHB-2PSMD3RALYRCNSFPQSLC25A3SLC3A2SNRPASTT3BTRIM21TRIP13UQCRC2YWHAZ
Genes (52): ABCF2, ACTG1, ADAR, ALB, ATAD3A, ATP2A2, ATP5F1C, ATXN2L, BAG2, CANX, CDK1, CDKN2A, CISD2, CSE1L, DARS1, DNAJA1, DNAJA2, EEF1G, EIF4A1, ERLIN2, FAF2, FLG, FLNA, FLNC, G3BP2, GANAB, HNRNPR, HSD17B12, HSP90B1, HSPA1B, HSPA5, LMAN1, NPM1, NSUN2, NTPCR, NUFIP2, NUP93, PGAM5, PHB1, PSMD3, RALY, RCN1, SERPINE1, SFPQ, SLC25A3, SLC3A2, SNRPA, STT3B, TRIM21, TRIP13, UQCRC2, YWHAZ
